Paper: PMC12640635
Gene lists read by software from the paper's tables and supplementary files (Rummagene). Names were converted to human gene symbols, whatever the organism studied; row order is not kept.

Column: peerj-13-20088-s018.docx-0-PC
Genes (3): PCSK5, PCSK7, PCSK9
